Paper: PMC7772804 (part 5 of 7)
Source: Rummagene, which extracts columns of genes from supplementary tables. Genes are given as human symbols even where the study used another organism, and not in the table's order.

Column: mmc2.xlsx-Supplementary_Table1-Neutrophis3
Caption: NK cell-depleted hosts revealed the presence of 18 different immune cell clusters (Figure 4A; **Table S1**)  Table S1. List of Cluster Biomarkers, Related to Figure 4
Genes (2320): AAMP AASDH AATF ABCA1 ABCA2 ABCB7 ABCC1 ABCC10 ABCD3 ABCD4 ABCF2 ABCG1 ABHD10 ABHD17C ABHD18 ABL2 ABR ABTB2 ACADVL ACBD6 ACD ACE ACER3 ACOT13 ACOT2 ACOT8 ACOX3 ACRBP ACSL3 ACSS1 ACTR10 ACVR2B ACYP1 ADAMTSL4 ADAMTSL5 ADCY7 ADCY9 ADGRG6 ADNP2 ADPGK ADSS2 AEN AFF1 AFF4 AFG3L2 AGAP1 AGFG2 AGK AGO2 AGO4 AGPAT5 AGPS AGTRAP AHCTF1 AHCYL2 AHI1 AHR AIFM2 AIM2 AK4 AKAP1 AKAP10 AKAP11 AKAP8L AKR1B10 AKT1S1 AKT3 ALCAM ALDH4A1 ALG11 ALG13 ALG8 ALG9 ALKBH1 ALKBH5 ALKBH7 ALKBH8 ALOX15 ALS2 ALS2CL AMMECR1 AMN1 AMZ1 ANGEL2 ANKDD1A ANKFY1 ANKHD1 ANKRA2 ANKRD11 ANKRD16 ANKRD17 ANKRD27 ANKRD28 ANKRD33B ANKRD37 ANKRD39 ANKRD44 ANKRD49 ANKRD50 ANKRD66 ANKS1A ANKS3 ANKZF1 ANO6 ANXA1 AOC2 AP2A1 AP2B1 AP3S1 AP4E1 AP5Z1 APAF1 APBA1 APBA3 APEH APPBP2 APPL2 APTX ARB2A ARCN1 AREG AREL1 ARF4 ARFGAP2 ARFGAP3 ARFGEF2 ARGLU1 ARHGAP12 ARHGAP17 ARHGAP21 ARHGAP24 ARHGAP45 ARHGAP6 ARHGEF12 ARID5B ARIH1 ARL11 ARL14EP ARL2 ARL4A ARL4C ARL5B ARL8A ARL8B ARMCX3 ARMCX5 ARRB1 ARRDC2 ARRDC3 ARSK ASB7 ASF1A ASF1B ASH1L ASPH ASXL1 ATAD2B ATAT1 ATF1 ATF2 ATF4 ATF7IP ATG12 ATG16L2 ATG2A ATG4B ATOSA ATP11B ATP2A2 ATP2B1 ATP2B4 ATP6V0B ATP6V0C ATP6V1B2 ATP6V1C1 ATP6V1H ATP7A ATP8B2 ATR ATRN ATRX ATXN2 ATXN2L ATXN7 AVL9 AZI2 B3GNT3 BACE1 BACH2 BAG6 BAIAP2 BANP BAP1 BASP1 BAZ2A BAZ2B BBX BCAR3 BCAS2 BCAS3 BCL2 BCL2L1 BCL2L11 BCL6 BCLAF1 BCORL1 BEND4 BEX3 BFAR BHLHE40 BHLHE41 BICRA BIRC6 BLCAP BLM BLTP3A BLTP3B BMAL1 BMPR2 BNIP2 BNIP3L BOD1L1 BRD2 BRD3 BRD8 BRF1 BRF2 BSG BST1 BTAF1 BTBD1 BTBD2 BTBD7 BTG1 BTRC BUB3 BUD13 C12orf57 C2CD2 CACUL1 CAD CALD1 CALU CAMK2D CAMTA1 CAPN10 CAPN15 CAPN2 CAPNS2 CARF CARMIL1 CARS1 CASP8 CASP8AP2 CASZ1 CAV1 CBL CBLL1 CBR3 CC2D1B CCAR1 CCDC117 CCDC126 CCDC15 CCDC171 CCDC174 CCDC191 CCDC28B CCDC47 CCDC62 CCDC71L CCDC82 CCDC88C CCL2 CCL24 CCL25 CCL3 CCNB1IP1 CCNF CCNH CCNL1 CCNL2 CCNT1 CCNT2 CCNYL1 CCPG1 CD14 CD151 CD300LF CD72 CD99L2 CDADC1 CDC23 CDC26 CDC7 CDC73 CDCA7 CDH5 CDIP1 CDK10 CDK14 CDK17 CDK20 CDK5 CDK6 CDKAL1 CDKN1B CDR2 CDS1 CDS2 CDT1 CEACAM16 CELF1 CEMIP2 CENPA CENPC CEP104 CEP120 CEP135 CEP162 CEP164 CEP170 CEP192 CEP250 CEP295 CEP350 CEP43 CEP57L1 CEP70 CEP72 CEP83 CERK CFAP20 CFL2 CFLAR CGNL1 CGRRF1 CHAC1 CHAF1B CHAMP1 CHD3 CHD6 CHD7 CHFR CHKA CHKB CHM CHML CHMP1B CHMP2B CHPF2 CIART CIRBP CISD2 CITED2 CKAP5 CKLF CLASP1 CLASRP CLCF1 CLCN5 CLCN6 CLCN7 CLK1 CLK3 CLK4 CLMP CLN8 CLOCK CLSTN1 CLYBL CMAS CMPK1 CMTM6 CMTR2 CNEP1R1 CNN3 CNNM3 CNNM4 CNOT10 CNOT6 CNOT7 CNPPD1 COA6 COG3 COL11A2 COPB2 COPS4 COPS5 COQ5 COX15 CPD CPEB2 CPEB4 CPSF4 CPSF6 CPSF7 CRBN CRCP CREB5 CREBL2 CREBRF CREG2 CREM CRYBG1 CRYBG3 CSNK1E CSNK1G1 CSNK1G2 CSTB CSTF3 CTBS CTNNB1 CTNND1 CTSK CTSL CTSO CTTN CTU2 CUL3 CUL4A CUL5 CXXC1 CYB561D1 CYB5R5 CYTH2 CYTH3 CYTIP D2HGDH DAB2 DAGLB DAPP1 DCAF5 DCLRE1B DCSTAMP DCTN4 DCTPP1 DCUN1D2 DDB2 DDHD2 DDIT3 DDIT4 DDRGK1 DDX19B DDX23 DDX24 DDX46 DDX47 DECR2 DEDD DEDD2 DEGS1 DENND1A DENND4B DENND4C DENND5B DEPDC5 DERL2 DGKD DGKG DGKH DGKQ DHDH DHFR DHODH DHPS DHX36 DHX40 DHX57 DHX8 DHX9 DIABLO DICER1 DIP2A DISC1 DMAC2 DMTF1 DMXL1 DMXL2 DNAH12 DNAJA1 DNAJB13 DNAJB14 DNAJB9 DNAJC1 DNAJC11 DNAJC16 DNAJC2 DNAJC5 DNASE2 DNMBP DNMT3A DNMT3B DNTTIP1 DOCK4 DOCK5 DOCK7 DOT1L DPEP2 DPH5 DPY19L3 DPY19L4 DPYS DSTYK DTD2 DTNBP1 DTWD2 DTX3 DTX4 DUS4L DUSP12 DUSP16 DUSP18 DUSP22 DUSP3 DUSP7 DUSP8 DVL1 DVL2 DYNC1LI2 E2F1 E2F3 ECSIT EDEM1 EDEM2 EDEM3 EEIG1 EEIG2 EEPD1 EFEMP2 EFNA5 EFNB2 EGLN1 EGLN3 EHBP1 EHD1 EID2B EID3 EIF2AK1 EIF2AK3 EIF2AK4 EIF3B EIF4A2 EIF4E EIF5 ELK4 ELL ELMO1 ELMOD2 ELMOD3 ELOA ELOVL5 EMC1 EML2 EML3 EMP1 EMSY ENDOG ENKUR ENO1 ENO3 ENSA ENTPD7 ENTR1 EPB41 EPB41L2 EPC1 EPG5 EPHA7 EPM2AIP1 EPS8 ERBIN ERCC6 ERCC6L ERCC6L2 ERGIC1 ERGIC2 ERI1 ERO1A ERO1B ERRFI1 ESD ETFBKMT ETFRF1 EWSR1 EXD2 EXOC1 EXOC4 EXOC5 EXOSC1 EXOSC10 EXOSC2 EXOSC9 EXT1 EYA3 F10 F11R F3 F7 FAAP20 FADS6 FAM120B FAM133B FAM13B FAM193A FAM193B FAM20C FAM217B FAM222B FAM241A FAM3C FAM43A FAM53A FAM53B FAM8A1 FANCM FASTKD3 FBF1 FBRSL1 FBXL14 FBXL17 FBXL19 FBXL2 FBXL20 FBXL5 FBXO11 FBXO22 FBXO3 FBXO30 FBXO32 FBXO7 FBXO8 FBXW2 FBXW4 FCHO1 FCHO2 FCRL1 FDFT1 FEM1C FEZ2 FGD4 FGD6 FGFR1 FHIP2A FHIP2B FHOD1 FIBP FICD FIP1L1 FKBP1A FLCN FLNB FLRT2 FLRT3 FLVCR1 FMN1 FMNL2 FNBP1 FNBP1L FNBP4 FNDC3A FNIP1 FNIP2 FOSB FOXJ3 FOXO1 FPGT FRAT2 FRMD6 FRRS1 FRS2 FRY FTO FUCA2 FURIN FUS FXR1 FXR2 FYCO1 FYTTD1 FZD5 FZD7 GAA GABPB1 GABPB2 GADD45A GALC GALNT11 GALNT4 GALNT6 GALNT7 GALNT9 GAN GAPVD1 GAS2L3 GASK1B GATAD2A GBP6 GCC2 GCFC2 GCLC GDAP2 GDE1 GDF15 GDI1 GEM GET1 GFER GFM2 GFPT1 GGA2 GGA3 GGPS1 GIGYF1 GIGYF2 GK GLCE GLG1 GLRX GLS GLT8D1 GMEB1 GMEB2 GNA12 GNA13 GNAI3 GNL1 GNPDA1 GNPTAB GNPTG GOLGA2 GOLGA4 GOLGB1 GOLPH3L GON7 GORASP1 GOT1 GPAT3 GPATCH2L GPATCH8 GPBP1 GPBP1L1 GPC5 GPCPD1 GPD2 GPHN GPKOW GPNMB GPR107 GPR137 GPR137B GPR141 GPR21 GPR68 GPRASP1 GPS1 GPS2 GRAMD1B GREM1 GRIPAP1 GRK3 GRPEL1 GRPEL2 GRTP1 GSAP GSE1 GSTCD GTF2A2 GTF2E1 GTF3C2 GTF3C4 GTPBP4 GTPBP6 GUCD1 GUSB GXYLT1 GYPC H1-2 H1-4 H2AC15 H2AC8 H4C4 H4C8 H4C9 HACE1 HARS2 HAUS1 HAUS3 HBEGF HBP1 HBS1L HCCS HCFC2 HDAC5 HDAC6 HDAC7 HDGFL2 HEATR1 HEATR3 HEATR5A HECA HECTD1 HECTD2 HECTD4 HECW2 HELB HELZ HERC1 HERC3 HERC4 HEXIM1 HGF HGSNAT HIC2 HILPDA HINFP HIP1 HIPK2 HIVEP3 HJURP HK1 HK2 HLCS HMBOX1 HMGA1 HMOX1 HNRNPDL HNRNPH1 HNRNPLL HNRNPM HNRNPU HOOK2 HPGDS HR HS2ST1 HSD17B8 HSF2 HSP90AA1 HSPA1B HSPA4L HSPB1 HSPBAP1 HSPE1 HSPH1 HTATSF1 HTRA2 HTT HYAL1 HYCC1 ICE1 ID1 ID2 IER3 IFNAR1 IFNGR2 IFRD1 IFT52 IGF1R IGF2BP2 IGFBP5 IGIP IKBKB IL10 IL15 IL17RA IL17RC IL1RN IL7R ILF2 ILK ING1 ING4 INHBA INIP INPP1 INPP4A INPP5B INPP5E INPP5F INTS12 INTS2 INTS6 INTU IP6K1 IP6K2 IPO11 IPO4 IPO7 IPO8 IQGAP1 IQGAP3 IQSEC1 IRAK2 IRF2BP1 IRF2BPL IRF3 IRF4 IRF5 ITCH ITFG2 ITGA5 ITGA6 ITGAX ITPR1 ITPRID2 IVD JADE1 JADE3 JAG1 JMJD1C JMJD6 JOSD1 JRKL JUP KANSL1 KANSL3 KAT2B KAT6A KAT6B KAT8 KATNA1 KATNBL1 KCNAB2 KCNJ2 KCNK6 KCNN4 KCTD13 KCTD18 KCTD3 KCTD6 KCTD9 KDM2A KDM3A KDM3B KDM4C KDM5A KDM5B KDM5C KDM6A KGD4 KIDINS220 KIF13B KIF1C KIF21B KIZ KLC2 KLF11 KLF4 KLF6 KLF7 KLF9 KLHDC10 KLHL15 KLHL18 KLHL2 KLHL24 KLHL7 KLHL8 KMT2E KMT5A KMT5B KPNA1 KPNA6 KREMEN1 KRI1 KRIT1 KTN1 L3MBTL2 LACC1 LAIR1 LARP4B LAT2 LCLAT1 LCOR LDLRAD3 LDLRAP1 LEMD2 LEMD3 LENG8 LETM2 LGALS8 LHFPL2 LIMS1 LIN37 LIN7C LMBRD1 LMNA LMTK2 LNPEP LNPK LONRF1 LONRF3 LPAR1 LPAR2 LPCAT1 LPIN2 LPXN LRATD2 LRCH1 LRP1 LRP6 LRRC1 LRRC49 LRRC8D LRRCC1 LRRFIP1 LRRFIP2 LSM11 LSM14B LTBP3 LTO1 LUC7L2 LUC7L3 LUZP1 LXN LYRM9 LYSET LYSMD3 LZTFL1 MACO1 MAD2L1BP MAFB MAFG MAK MALT1 MAML3 MAN2A2 MAN2C1 MAP2K3 MAP3K12 MAP3K14 MAP3K2 MAP3K6 MAP3K7 MAP3K8 MAP4 MAP4K3 MAP4K4 MAPK6 MAPK8 MAPK8IP3 MAPK9 MAPKAPK3 MAPRE1 MARF1 MARK3 MARS2 MARVELD1 MARVELD2 MAST2 MAT2A MATK MATR3 MAZ MBD5 MBIP MBLAC2 MBTPS1 MBTPS2 MCF2L MCL1 MCM3AP MCM5 MCM7 MCU MDC1 MDM2 MDN1 MEAK7 MED1 MED12L MED14 MED15 MED17 MED23 MED26 MED8 MEF2A MEF2C MEF2D MEPCE METAP1 MEX3D MFF MFN1 MFN2 MFSD11 MFSD12 MGA MGARP MGAT4B MGAT5 MGST3 MIA3 MICAL1 MICALL1 MICU1 MIER1 MILR1 MIMS1 MINDY1 MINDY2 MINDY3 MIOS MIPEP MITF MKLN1 MLLT1 MLLT11 MLXIP MMGT1 MMP12 MMP13 MMP17 MMP28 MMS19 MNT MOB1B MOCS2 MOK MORF4L2 MOSMO MOSPD1 MPG MPHOSPH10 MPLKIP MRAS MRGBP MROH1 MRPL1 MRPL10 MRPL11 MRPL13 MRPL22 MRPL37 MRPL49 MRPS24 MRPS31 MRPS7 MRS2 MRTFB MSANTD2 MSL1 MSN MSRA MSTO1 MT-ND2 MT-ND5 MT-ND6 MTCH2 MTCL2 MTCP1 MTERF4 MTF1 MTF2 MTFR1 MTG1 MTIF2 MTM1 MTMR10 MTMR14 MTMR2 MTMR6 MTR MTREX MTSS1 MTSS2 MTUS2 MTX1 MUL1 MUS81 MVB12A MVD MXI1 MYCBP2 MYEF2 MYO10 MYO1B MYO5A MYO9A MYOC MYSM1 N4BP2 N4BP2L2 NAA16 NAA20 NAA30 NAA35 NAA50 NAB2 NABP1 NADK2 NAE1 NAGK NARF NASP NAT10 NAV2 NBEAL1 NBEAL2 NBR1 NCAPG2 NCBP3 NCEH1 NCKIPSD NCOA1 NCOA2 NCOR2 NDE1 NDFIP2 NDRG1 NDUFAF7 NDUFS1 NECAP1 NECTIN2 NEDD9 NELFB NEMF NET1 NFAT5 NFIL3 NFIX NFKBIE NFXL1 NFYC NIBAN2 NIFK NIN NIPBL NIPSNAP2 NISCH NKAP NKTR NLE1 NLRC3 NMRK1 NMT2 NOB1 NOCT NOL12 NOLC1 NOM1 NOP2 NOP56 NOS1AP NOSTRIN NOTCH1 NOTCH4 NPAT NPEPL1 NPEPPS NQO2 NR1D2 NR1H2 NR2C2 NR3C1 NRBP1 NRBP2 NRDC NRF1 NSD1 NSD2 NSMCE3 NSUN3 NSUN5 NT5C2 NT5C3A NT5DC1 NT5DC2 NUDT16L1 NUDT5 NUDT9 NUFIP2 NUMA1 NUMB NUP133 NUP155 NUP37 NUP98 NXF1 OARD1 OBI1 OCEL1 OCIAD1 ODF2 OGT OPA3 OPTN ORC2 ORMDL2 ORMDL3 OSBP OSBPL2 OSBPL8 OSBPL9 OSGIN2 OSTM1 OTUD1 OTUD3 OTUD7B OTULIN P2RX4 P2RY14 P2RY2 P3H3 P4HA1 P4HA2 PABIR2 PABPC1L PABPN1 PACC1 PAFAH1B1 PAG1 PAK1IP1 PALLD PALM PALS1 PAM PAN2 PAN3 PANK3 PARL PARP6 PATZ1 PAXBP1 PBX1 PCDH17 PCGF3 PCGF5 PCIF1 PCK2 PCMT1 PCMTD1 PCNT PCNX1 PCNX3 PCSK7 PDCD10 PDE12 PDE1B PDE3B PDE4D PDE7A PDE8A PDGFA PDGFB PDHX PDIK1L PDK1 PDLIM5 PDLIM7 PDPN PDRG1 PDS5B PDSS1 PDXP PDZD8 PEAK1 PEDS1 PELI1 PELP1 PER1 PER3 PEX1 PEX14 PEX2 PEX7 PFKFB3 PFKFB4 PFKL PFKP PGAP1 PGGT1B PGM3 PGS1 PHACTR2 PHF1 PHF13 PHF21A PHF3 PHIP PHKA1 PHKG1 PHKG2 PHLDA1 PHLPP1 PHRF1 PHYH PHYKPL PI16 PI4K2A PI4K2B PI4KB PIAS1 PIBF1 PICALM PICK1 PIEZO1 PIGH PIGL PIGM PIGQ PIK3CB PIK3R6 PIM2 PIM3 PIP4K2C PIP4P1 PIP5K1A PISD PITPNC1 PITPNM1 PJA2 PKD1L2 PKD2 PKIB PKM PKN1 PKN2 PKNOX1 PLA2G12A PLA2G15 PLAGL2 PLAUR PLCB1 PLCB3 PLCG1 PLCXD2 PLD1 PLEKHA1 PLEKHB2 PLEKHF2 PLEKHG2 PLEKHM2 PLEKHM3 PLGRKT PLIN2 PLK2 PLK4 PLOD1 PLPBP PLXDC1 PLXDC2 PLXNA1 PMAIP1 PML PMM2 PMP22 PMPCB PNISR PNPLA2 PNPLA7 PNPT1 PNRC1 POGK POGZ POLA2 POLB POLDIP3 POLK POLR1B POLR2A POLR2D POLR2L POLR3F POLR3GL POM121 POMGNT1 POMK POMT2 POR POU6F1 PPAN PPARG PPFIA1 PPFIBP1 PPFIBP2 PPHLN1 PPIH PPIP5K1 PPIP5K2 PPM1A PPM1B PPM1G PPME1 PPP1R15B PPP1R16A PPP1R21 PPP1R37 PPP2CB PPP2R2D PPP2R3A PPP4C PPP4R1 PPP4R3A PPP6R1 PPTC7 PPWD1 PRDM1 PRDM15 PRELID3B PRIMPOL PRKAB2 PRKAG1 PRKAR2B PRKCD PRKRIP1 PRKX PRMT3 PRMT7 PROSER1 PRP4K PRPF18 PRPF3 PRPF38B PRPF39 PRR12 PRR14 PRR3 PSD4 PSKH1 PSMC4 PSMD7 PSMF1 PSPC1 PTBP2 PTCD1 PTCD2 PTCD3 PTCHD1 PTDSS1 PTDSS2 PTEN PTGER2 PTGES PTGR1 PTGR2 PTPN2 PTPN23 PTPN4 PTPRE PTPRS PUS1 PVR PWWP2A PWWP2B QKI QTRT2 R3HCC1L R3HDM1 RAB12 RAB15 RAB24 RAB44 RAB4A RAB5A RAD23B RAD51D RAD9A RAF1 RAI1 RAI14 RALGAPA1 RALGAPA2 RALGAPB RALGDS RALGPS1 RALGPS2 RANBP10 RANBP2 RANBP3 RAP2A RAP2B RAPGEF2 RAPH1 RARS1 RASA2 RASGEF1B RASSF1 RASSF3 RB1CC1 RBBP8 RBL1 RBM14 RBM15 RBM15B RBM25 RBM26 RBM38 RBM39 RBM4 RBM45 RBM47 RBM5 RBM6 RBM7 RBMX2 RBPMS RC3H1 RC3H2 RCAN1 RCBTB2 RCC1 RCE1 RCOR1 RCOR3 RECQL5 REM1 REPS1 REPS2 REST RETREG3 REV1 REXO1 RFX1 RGS1 RHBDD2 RHBDD3 RHOB RHOU RHOV RIC1 RIC8A RIC8B RICTOR RING1 RINT1 RIOK1 RIOK2 RLF RND1 RND3 RNF111 RNF13 RNF135 RNF138 RNF14 RNF144B RNF146 RNF181 RNF19A RNF217 RNF4 RNF41 RNF6 RNF8 RNPC3 RNPEPL1 RNPS1 RO60 ROCK2 RORA RP9 RPAP2 RPGRIP1L RPIA RPRD1A RPRD2 RPS6KC1 RPTOR RRAGA RRAS2 RREB1 RRP9 RSAD1 RSPRY1 RSRC1 RSRC2 RSRP1 RSU1 RTF1 RTL5 RTN4 RUBCN RUFY2 RUFY3 RUNDC1 RUNX1 RUSC1 RUSC2 S100PBP S1PR2 S1PR3 SACM1L SAFB SAFB2 SAP18 SART3 SASH1 SAT1 SAXO6 SBF1 SBF2 SBK1 SBNO1 SBNO2 SCAF1 SCAF11 SCAF8 SCAPER SCARB1 SCARB2 SCCPDH SCFD1 SCLY SCNN1A SCOC SCYL1 SDCBP SDCCAG8 SEC11A SEC11C SEC14L1 SEC22C SEC24A SEC61A1 SEC61A2 SEH1L SELENOI SELENOO SENP2 SENP3 SERINC1 SERPINB2 SERPINE1 SERTAD1 SERTAD2 SERTAD3 SESTD1 SETD1B SETD5 SF3B1 SFI1 SFMBT1 SFRP1 SFSWAP SFXN2 SGCB SGK1 SGK3 SGMS1 SGPL1 SGSM2 SH2B2 SH3BP2 SH3D19 SH3GLB2 SH3PXD2B SHARPIN SHOX2 SHPRH SIAH1 SIGIRR SIGLEC1 SIK2 SIN3A SIPA1L1 SIPA1L2 SIRAL2 SIRT1 SIRT2 SIRT3 SIRT7 SKI SKIL SLAIN2 SLAMF7 SLC11A1 SLC12A4 SLC15A3 SLC15A4 SLC16A1 SLC16A10 SLC17A5 SLC19A2 SLC20A1 SLC22A4 SLC25A13 SLC25A17 SLC25A25 SLC25A36 SLC25A37 SLC25A44 SLC26A11 SLC27A1 SLC28A2 SLC2A1 SLC30A5 SLC30A7 SLC30A9 SLC35A2 SLC35D4 SLC35E3 SLC35F5 SLC35F6 SLC38A12 SLC38A2 SLC38A6 SLC38A9 SLC39A10 SLC39A9 SLC3A2 SLC41A3 SLC43A2 SLC45A4 SLC49A4 SLC4A2 SLC5A3 SLC60A1 SLC6A8 SLC71A2 SLC7A11 SLC7A6 SLC8B1 SLC9A1 SLC9A4 SLC9A5 SLC9A9 SLC9D1 SLF1 SLTM SMAD3 SMAD4 SMAD7 SMC5 SMCR8 SMG1 SMG5 SMG6 SMG7 SMIM13 SMIM15 SMIM19 SMIM3 SMOX SMPD2 SMS SMU1 SMURF1 SMYD3 SMYD4 SNAPC1 SNAPC3 SNRNP27 SNRNP48 SNRNP70 SNRPA SNTB2 SNW1 SNX15 SNX16 SNX18 SNX21 SNX24 SNX27 SNX29 SNX30 SNX8 SNX9 SOAT1 SOAT2 SOCS4 SOCS6 SON SORD SORT1 SOWAHC SPAG5 SPAG9 SPARC SPATA2 SPATA6 SPC24 SPECC1 SPECC1L SPEF1 SPEF2 SPEN SPIDR SPINDOC SPIRE1 SPNS1 SPOPL SPP1 SPRED3 SPRYD7 SPSB4 SPTAN1 SQSTM1 SRA1 SREK1 SRP19 SRPK1 SRPK2 SRRD SRRM2 SRRT SRSF1 SRSF11 SRSF2 SRSF3 SRSF5 SRXN1 SS18 SS18L1 SSBP1 SSBP3 SSH1 SSH3 SSNA1 SSR1 ST3GAL3 ST7 ST7L ST8SIA4 STAC2 STAG2 STAM STAMBPL1 STAP1 STAT6 STEAP3 STK11IP STK24 STK25 STK35 STK38 STK40 STOM STOML1 STRIP1 STRN3 STRN4 STX11 STX3 STX4 STX5 STXBP3 STXBP5 SUGP1 SUN1 SUPT7L SUSD3 SWAP70 SWT1 SYAP1 SYNCRIP SYNE1 SYNE3 SYNGR1 SYNJ2 SYNJ2BP TAB1 TAB3 TACC1 TAF12 TAF13 TAF3 TAF4 TAF8 TANC2 TANGO6 TANK TAOK1 TAOK2 TAPT1 TARDBP TASOR2 TATDN2 TBC1D1 TBC1D10A TBC1D10B TBC1D12 TBC1D16 TBC1D20 TBC1D22A TBC1D23 TBC1D31 TBC1D32 TBC1D8 TBC1D9 TBCD TBCE TBCEL TBCK TBK1 TBKBP1 TBL2 TBPL1 TCEAL8 TCEAL9 TCF4 TCP11L1 TCP11L2 TDG TECPR1 TEDC2 TENM4 TEPSIN TES TET2 TET3 TFE3 TGFBRAP1 TGIF1 THAP1 THAP2 THBS1 THEM4 THNSL1 THOC1 THOC2 THRA THYN1 TIA1 TIAL1 TIMM22 TIMM44 TIMM9 TIMMDC1 TIMP1 TIPARP TIPRL TLE1 TLE4 TLK1 TLK2 TM2D3 TM9SF4 TMBIM1 TMC4 TMCC1 TMCC3 TMED4 TMED9 TMEM11 TMEM116 TMEM126A TMEM127 TMEM131 TMEM135 TMEM140 TMEM143 TMEM156 TMEM161A TMEM167B TMEM171 TMEM18 TMEM185B TMEM201 TMEM203 TMEM205 TMEM209 TMEM230 TMEM238 TMEM259 TMEM260 TMEM263 TMEM33 TMEM39A TMEM42 TMEM60 TMEM65 TMEM67 TMEM68 TMEM70 TMEM87B TMF1 TMX1 TMX4 TNFAIP1 TNFRSF11A TNFRSF12A TNFSF12 TNFSF14 TNIP1 TNIP2 TNIP3 TNKS TNNI3 TNRC6A TNS3 TOM1 TOMM40 TOP1 TOP3A TOPORS TOR1A TOR3A TPM1 TPP2 TPRA1 TRA2A TRA2B TRAF6 TRAK1 TRAPPC11 TRAPPC12 TRAPPC8 TREML1 TREML2 TRIB1 TRIM13 TRIM16 TRIM23 TRIM24 TRIM25 TRIM3 TRIM33 TRIM35 TRIO TRMT1L TRPM2 TRPM4 TRPM7 TRPS1 TRRAP TRUB2 TSC1 TSC22D2 TSFM TSPAN14 TSPAN5 TSPOAP1 TSR2 TTC1 TTC17 TTC39C TTC4 TTLL12 TTPAL TUBB2B TUBGCP2 TUBGCP3 TUFM TUG1 TULP4 TUSC1 TUSC2 TUT4 TWF1 TXLNG TXNDC11 TXNDC15 TXNRD2 TYMS TYW5 U2AF2 UBAP2L UBASH3B UBC UBE2B UBE2D3 UBE2E2 UBE2J1 UBE2K UBE2M UBE2S UBE3A UBE3B UBN2 UBP1 UBQLN4 UBR5 UBXN7 UCHL5 UFSP2 UGDH UHRF2 ULBP1 ULK1 ULK3 ULK4 UNC45A UPF2 UPF3B URB1 USF2 USO1 USP15 USP16 USP19 USP28 USP31 USP33 USP37 USP4 USP40 USP47 USP50 USP7 USP8 USPL1 UST UTP14C UTP23 UTP6 UTRN UVRAG UVSSA VAMP1 VAMP2 VAMP5 VAV3 VCL VCPIP1 VDR VEGFA VHL VILL VMP1 VPS11 VPS13C VPS13D VPS16 VPS18 VPS36 VPS37A VPS50 VTI1A WARS2 WASL WBP4 WDCP WDFY1 WDHD1 WDR20 WDR43 WDR44 WDR45 WDR45B WDR48 WDR70 WDR77 WDR91 WDTC1 WEE1 WFS1 WIPI1 WIPI2 WIZ WNT11 WRAP53 WSB1 WSB2 WWP2 XCR1 XPNPEP1 XPNPEP3 XPO6 XPR1 XRCC1 XYLT1 XYLT2 YAE1 YIPF5 YJU2B YME1L1 YOD1 YPEL2 YTHDC1 YTHDF3 ZBTB10 ZBTB11 ZBTB17 ZBTB21 ZBTB24 ZBTB37 ZBTB40 ZBTB42 ZBTB43 ZBTB48 ZBTB6 ZC3H12A ZC3H13 ZC3H15 ZC3H3 ZC3HC1 ZCCHC4 ZCCHC8 ZCCHC9 ZDHHC1 ZDHHC12 ZDHHC18 ZDHHC20 ZDHHC9 ZEB2 ZER1 ZFAND5 ZFC3H1 ZFHX2 ZFP64 ZFP91 ZFR ZFX ZFYVE26 ZKSCAN3 ZMAT1 ZMIZ1 ZMYM4 ZMYM5 ZMYM6 ZMYND8 ZNF276 ZNF292 ZNF445 ZNHIT3 ZNRF1 ZRANB1 ZRANB3 ZRSR2 ZSCAN20 ZSCAN26 ZSWIM1 ZSWIM3 ZSWIM8 ZUP1 ZW10 ZZEF1 ZZZ3

Column: mmc2.xlsx-Supplementary_Table1-TAM1
Caption: NK cell-depleted hosts revealed the presence of 18 different immune cell clusters (Figure 4A; **Table S1**)  Table S1. List of Cluster Biomarkers, Related to Figure 4
Genes (1255): ABCA1 ABCB4 ABCC1 ABCC3 ABCD3 ABCG1 ABHD10 ABHD18 ABHD3 ABHD5 ABL2 ABR ACBD3 ACKR3 ACOT13 ACOT2 ACOXL ACP5 ACVR2B ADAM8 ADAMTSL5 ADAP2 ADGB ADGRL2 ADGRV1 ADH5 ADM ADSS2 AFG3L2 AGA AGL AGO3 AGPAT5 AHNAK2 AIFM2 AIRE AK4 AKAP7 AKTIP ALDH1A3 ALDOA ALDOC ALG11 ALG6 ALG9 ALKBH5 AMACR AMZ1 AMZ2 ANGPT2 ANGPTL2 ANGPTL6 ANKDD1A ANKRD24 ANKRD28 ANKRD37 ANKRD50 ANKRD55 ANKRD66 ANPEP ANXA1 ANXA2 ANXA5 ANXA7 AOC2 AOX1 AP3S1 APBB2 APLN APOBEC1 APOLD1 APPL2 APRT AQP11 ARFGAP3 ARFGEF3 ARG1 ARHGAP10 ARHGAP12 ARHGAP22 ARHGAP24 ARHGAP6 ARID5B ARL14EP ARL8A ARL8B ARMCX1 ARRDC3 ARRDC4 ASPH ATF4 ATF5 ATG12 ATG13 ATG14 ATG4C ATOSB ATP1B4 ATP2B4 ATP6V0D2 ATP6V1A ATP6V1B2 ATP6V1C1 ATP7A ATR ATXN1 AXDND1 AZIN1 AZIN2 B3GNT3 B3GNT7 B4GALT1 B4GALT7 B9D1 BAG3 BAIAP2 BAIAP2L1 BASP1 BBOF1 BBS10 BBS4 BBS5 BBS7 BCAR1 BCAR3 BCL2L1 BCL2L11 BCLAF3 BDH2 BEND4 BHLHE40 BHLHE41 BLCAP BLM BLTP3A BLTP3B BLVRB BLZF1 BMAL2 BNIP3 BNIP3L BRAT1 BRD2 BRD8 BSG BST1 BTF3L4 BTG1 BTNL9 C3AR1 C5AR2 C9 CACNA1D CACNB1 CACNB4 CAMSAP2 CAPG CARD19 CARMIL1 CASKIN2 CAT CAV1 CAV2 CCBE1 CCDC127 CCDC141 CCDC163 CCDC57 CCDC59 CCDC63 CCDC71L CCDC85B CCDC85C CCDC90B CCNF CD109 CD14 CD200 CD274 CD36 CD63 CD68 CD72 CD93 CDC42BPA CDC42BPB CDC42EP4 CDH23 CDK15 CDK18 CDK20 CDKN1C CDO1 CDT1 CEACAM16 CEACAM19 CEBPA CEBPG CEP70 CEP72 CERCAM CGNL1 CGREF1 CHCHD10 CHCHD6 CHD5 CHD7 CHMP1B CHRNA1 CIART CIPC CITED2 CKAP4 CKAP5 CLCN3 CLCN7 CLDN23 CLEC4D CLIC4 CLMN CLMP CLN5 CLN8 CLYBL CNDP1 CNOT7 COG3 COL14A1 COL15A1 COL7A1 COX11 COX4I2 COX7A1 COXFA4L2 CPD CPEB2 CPEB4 CPED1 CPLANE2 CRACR2B CREB3L1 CREB5 CREBRF CREG1 CREG2 CRELD1 CROCC CRYZ CSRP2 CSTB CTDSPL2 CTNND1 CTSA CTSB CTSD CTSK CTSL CTTNBP2NL CXCL16 CYTH1 CYTH3 DAB2 DACT3 DAG1 DAGLA DARS1 DCLRE1B DDAH2 DDIT3 DDIT4 DECR2 DEGS1 DENND4C DENND5B DESI2 DGKE DHFR DHRS3 DIO2 DMKN DMXL2 DNAI3 DNAJB13 DNAJB4 DNAJC12 DNAJC21 DNASE1L1 DNER DNMT3L DOCK7 DOK4 DPEP2 DPEP3 DPP7 DPT DPYS DRC9 DSTN DTNBP1 DTWD1 DTX4 DUSP4 DUSP6 DUSP8 DVL2 DYNC2I1 DYNLT4 EAF1 ECM1 EDIL3 EDN1 EEA1 EEPD1 EFCC1 EFNB3 EGLN1 EGLN3 EID2B EID3 EIF4E EIF4EBP1 ELL EMC7 EME2 EMP1 ENO1 ENO2 ENPP6 EPB41 EPB41L2 EPM2A ERCC6 ERMAP ERN1 ERO1A ERRFI1 ESAM ESD EXOC3L4 EXOC5 EXOC6B EYA4 F10 F11R F13A1 F3 F7 FABP4 FABP5 FABP7 FAM110C FAM124A FAM151B FAM162A FAM20A FAM20C FAM241A FANCF FARP2 FBLIM1 FBXL3 FBXL5 FBXO10 FBXO22 FBXO30 FBXO32 FBXO36 FBXO47 FCGR2B FCRLB FEM1B FGD6 FHAD1 FHDC1 FKBP1A FKBPL FLRT2 FLRT3 FLVCR1 FMN1 FMNL2 FMNL3 FNDC3A FNIP1 FNIP2 FOCAD FOLR1 FOXD2 FOXJ3 FPGT FRMD6 FRRS1 FTH1 FURIN FZD7 G2E3 GAA GAB1 GAB2 GABARAPL1 GABRA2 GADD45G GALK1 GALM GALNT6 GALNT7 GAPDH GARIN1A GAS2L3 GBE1 GCLC GCLM GDE1 GDF15 GDPD1 GFPT1 GGN GGTA1 GID4 GIPR GLA GLDC GLIS3 GLS2 GLUL GNA13 GNAQ GNAT3 GNG11 GNPTAB GOLGA4 GOLGB1 GOLPH3L GORAB GOSR1 GP6 GPAT3 GPNMB GPR137B GPR157 GPR162 GPRC5B GPT2 GRAMD1B GRAMD1C GRHPR GRPEL2 GRTP1 GSE1 GSTM1 GSTM2 GTF2H1 GTSF1 GYPC GYS1 H1-0 H1-2 H1-3 H2AC15 H2AC21 H2AC6 H2AC8 H2BC11 H2BC21 H3C4 H3C6 H4C1 H4C14 H4C16 H4C2 H4C3 H4C4 H4C9 HAL HARBI1 HAUS6 HBP1 HDHD3 HELB HGF HIGD1A HILPDA HIPK2 HK1 HK2 HK3 HMGA1 HMOX1 HOGA1 HOMER3 HOOK2 HPGDS HS1BP3 HS2ST1 HSF2 HSF2BP HSP90AA1 HSPA1A HSPA1B HSPA1L HSPA9 HSPB1 HSPB7 HSPH1 HTATIP2 HTR2B HYAL1 HYAL2 HYAL3 ID2 IDUA IER3 IFI27 IFT43 IFT74 IGF1 IGF2BP2 IGF2R IKBIP IKBKG IL1A IL1RN IL33 IL7R IMPA2 IMPACT IMPDH1 INCA1 INHBA INSIG2 INSL6 IQCB1 IQGAP3 IQSEC1 IRAK2 IRF2BPL IRS2 ITGA5 ITGA6 ITGA9 ITGAV ITPRID2 JAG1 JAM2 JMJD6 JMY JUN KAT6B KATNBL1 KCMF1 KCNN4 KCTD21 KCTD6 KDELR3 KDM3A KDM4B KDM5B KDR KIAA1217 KIF13B KIF1C KIF3A KLF11 KLF4 KLF6 KLF9 KLHL21 KLHL22 KLHL24 KLHL3 KLHL9 KPNA3 KRT10 LACTB2 LAIR1 LAMC1 LAMP1 LDHA LDLRAP1 LEKR1 LEPR LGALS3 LGMN LHFPL2 LIMS2 LIPA LMNA LONRF1 LONRF3 LOX LPIN2 LPXN LRMDA LRP1 LRP12 LRP2BP LRP8 LRPAP1 LRRC14B LRRC27 LRRC49 LRRC56 LRRCC1 LRRFIP2 LTC4S LY9 LYSET LZTFL1 MACROD2 MAF MAFB MAFG MAGED1 MAGI2 MALSU1 MAMDC2 MANBAL MAP1LC3A MAP2K1 MAP3K12 MAP3K20 MAP4K3 MAP6 MAPK7 MAPK8IP3 MAPKAPK5 MCFD2 MCM8 MCOLN1 MCU MDFIC MDM2 MED23 MED4 MET METRNL METTL6 MEX3D MFSD11 MFSD12 MGARP MGAT4B MGME1 MICALL2 MIF MIMS1 MINDY1 MINDY2 MINDY4 MITF MIX23 MMP10 MMP12 MMP13 MMP14 MMP19 MMP27 MMP8 MOCOS MOCS2 MOK MOSPD1 MOSPD2 MPZ MPZL1 MR1 MROH1 MRPS31 MRTFB MS4A14 MS4A7 MSH5 MSR1 MTHFD1L MTMR10 MTSS1 MTTP MUC2 MXI1 MYO1B MYO1E MYO5A MYOM1 MYOZ1 NAA50 NADK2 NAGLU NAMPT NAPB NAPEPLD NAT9 NAV2 NCAPG2 NCEH1 NCK2 NCOA4 NCS1 NDFIP2 NDRG1 NECAB2 NECAP1 NEIL2 NEK4 NET1 NEURL2 NHLRC1 NHLRC3 NIBAN2 NICN1 NINJ1 NIPA1 NISCH NLRP10 NMNAT1 NMRK1 NNMT NOCT NODAL NOL3 NOP14 NOS2 NOTCH4 NPC1 NPC2 NPEPPS NPHP3 NPY NR1D1 NRBP2 NRG4 NRP2 NT5DC2 NT5E NTHL1 NUBPL NUDT13 NUFIP1 NUPR2 NUS1 NXN NYAP1 OAZ2 ODAD1 ODAD4 ODF2L OIT3 ORM1 ORMDL3 OSBPL8 OSBPL9 OSER1 OSGIN2 OTUD1 OTUD3 P2RY2 P3H3 P4HA1 P4HA2 P4HB PABPC1L PACC1 PADI3 PAFAH1B3 PALS1 PAM PARP16 PARP6 PARVB PATL1 PCDH17 PCGF2 PCGF5 PCGF6 PCID2 PCNX1 PCNX4 PDE1B PDE3B PDE4D PDE8A PDGFA PDGFRL PDK1 PDLIM4 PDP1 PDPN PDXP PEAK1 PEDS1 PEX11A PF4 PFKFB3 PFKL PGAM1 PGD PGF PGK1 PGM2 PGRMC2 PHACTR4 PHETA1 PHF13 PHLDB1 PI4K2A PI4K2B PIGA PIGG PIGQ PIGZ PIK3CB PIR PIWIL2 PKD2 PKD2L2 PKM PKN3 PLAGL1 PLAU PLD2 PLEKHA8 PLEKHH3 PLEKHM2 PLEKHN1 PLIN2 PLIN3 PLK2 PLOD1 PLP2 PLPP3 PLPP5 PLXDC1 PLXNA1 PMEL PMM1 PMP22 POLR2D POLR2L POLR3G POMK POMT2 PON3 POR PORCN POU3F1 POU5F1 PPBP PPIP5K1 PPME1 PPP1R13L PPP1R3G PPP2R3A PPP4R2 PRAF2 PRDM1 PRDX1 PRDX6 PRELID1 PRELID2 PRMT2 PRMT9 PROCR PROKR1 PRPF39 PRR15 PRR18 PRSS23 PSAP PSMD8 PSTK PTGER2 PTGES PTGR1 PTK2 PTPN5 PTRH1 PTTG1IP PWWP2B PYROXD2 QSOX2 R3HDM1 RAB13 RAB3GAP2 RAB6A RAB9A RABAC1 RABGGTB RAD51AP2 RAET1E RAI14 RALGAPA2 RALGDS RANBP10 RAP2B RAPGEF2 RAPGEF5 RAPH1 RASGEF1A RASGEF1B RASSF7 RASSF8 RBM47 RBMS1 RBMS2 RBPJ RBPMS RCAN1 RCBTB2 RCOR2 RCOR3 RCVRN RDH11 RDH13 REP15 REPIN1 REST RETSAT RFESD RFTN1 RGCC RGS1 RGS11 RHBDD2 RHBDF2 RHCG RHEBL1 RHOB RHOC RHOU RHOV RIBC1 RIOK3 RIPPLY3 RMI1 RND2 RNF126 RNF128 RNF149 RNF19A RNF217 RNF7 RNGTT RNH1 RO60 ROPN1L RPL39L RRAGA RRAGC RRAGD RSBN1 RSPH9 RSRP1 RTL5 RTN4 RUFY3 RUSC2 RYBP S1PR2 S1PR3 SACK1F SAMD8 SAMTOR SAP30 SASH1 SAT1 SBF2 SBSN SCAMP1 SCARF1 SCCPDH SCD5 SCPEP1 SCUBE2 SDC1 SDC4 SDCBP SEC61A2 SEL1L3 SELENBP1 SELENOM SEMA3C SENP8 SERINC1 SERPINE1 SERPINE2 SERPINI1 SESTD1 SGK1 SGMS2 SGPL1 SGTB SH2B2 SH3BGRL2 SH3BP4 SH3PXD2B SIAH1 SIRT1 SLAIN2 SLAMF7 SLC11A1 SLC11A2 SLC16A1 SLC16A10 SLC19A2 SLC22A4 SLC23A2 SLC25A43 SLC26A8 SLC26A9 SLC27A1 SLC28A2 SLC2A1 SLC30A9 SLC31A1 SLC31A2 SLC35E4 SLC36A4 SLC37A2 SLC37A4 SLC38A12 SLC38A7 SLC39A14 SLC39A6 SLC41A2 SLC48A1 SLC67A2 SLC6A8 SLC7A2 SLC7A8 SLC8B1 SLC9A5 SLF2 SMAD6 SMAD7 SMOX SMTNL2 SNAPC1 SNTB2 SNX1 SNX16 SNX18 SNX21 SNX24 SNX29 SNX30 SOAT1 SOWAHC SPA17 SPACA6 SPART SPDL1 SPECC1 SPEF2 SPHK1 SPIC SPIRE1 SPP1 SPRED2 SPRED3 SPRYD7 SPSB1 SPSB4 SPTLC2 SPX SQSTM1 SRR SRXN1 SSC4D SSTR5 ST18 ST6GALNAC4 STAB1 STAC2 STAM STAM2 STARD6 STK24 STK36 STMN4 STOM STX3 STXBP1 STXBP5 SUN1 SWAP70 SWSAP1 SYCE2 SYNGR1 SYNJ2 SYPL1 TANC2 TARS3 TATDN2 TBC1D12 TBC1D2 TBC1D24 TBC1D8B TBC1D9 TBCC TBK1 TBL2 TBR1 TCEAL8 TCEAL9 TCF15 TCTN3 TEC TENM4 TENT5C TEX264 TFEC TGFB3 TGM1 THAP8 THBD THBS1 THEM4 THRA TIGD2 TIPARP TLCD4 TLE6 TLR5 TM2D1 TMBIM1 TMEM106C TMEM107 TMEM119 TMEM120A TMEM140 TMEM143 TMEM144 TMEM171 TMEM179 TMEM184A TMEM201 TMEM202 TMEM218 TMEM220 TMEM230 TMEM237 TMEM26 TMEM267 TMEM37 TMEM41A TMEM41B TMEM42 TMEM43 TMEM60 TMEM63B TMEM65 TMEM82 TMEM87B TMTC3 TMX4 TNFRSF9 TNFSF12 TNIP2 TNNC1 TNNT1 TNS3 TOLLIP TOPORS TPCN2 TPI1 TPM1 TPP1 TRAF6 TRAPPC6A TRDMT1 TREM2 TREML1 TRIB3 TRIM13 TRIM25 TRIM47 TRIM6 TRMT10B TRPM7 TSC1 TSC22D1 TSC22D3 TSEN15 TSPAN4 TSPOAP1 TST TTYH1 TUBB4A TUBE1 TWSG1 TXN TXNRD1 UAP1L1 UBAP1 UBE2G1 UBE2O UBE2Q2 UBIAD1 UCHL1 UGDH UGP2 UHRF2 ULK3 UNC13A URB2 USP31 USP6NL VAPA VASH2 VAT1 VDAC1 VEGFA VEGFB VHL VIM VPS37A VPS37D VWF WDR19 WDR27 WDR35 WDR38 WDR54 WDR59 WDR81 WDR91 WEE1 WFS1 WIPI1 WNK2 WSB1 WWC1 XPO1 XRCC4 XYLT1 YIPF4 YJEFN3 YPEL1 YPEL2 ZBTB18 ZBTB21 ZBTB43 ZC3H14 ZDHHC14 ZFAND2A ZFP28 ZMIZ1 ZMYM6 ZNF235 ZNF292 ZNG1A ZNRF1 ZRANB3 ZSCAN12 ZSCAN2 ZSWIM9
